Paper: PMC5266624
Source: Rummagene, which extracts columns of genes from supplementary tables. Genes are given as human symbols even where the study used another organism, and not in the table's order.

Column: menop-24-150.nxml--Gene
Caption: wide scan but no single locus showed even nominal associations with POAG (P ≥ 0.**2**)  Age at natural menopause single nucleotide polymorphisms in relation to primary open-angle glaucoma in the National Eye Institute Glaucoma Human Genetics Collaboration Heritable Overall Operational Database (2,160 cases and 29,111 controls)RHBDL2EXO1FNDC4TLK1HELQRNF44UIMC1SYCP2LASH2Lnear MPPED2 C11orf46PRIM1KPNA3TDRD3POLGnear TNFRSF17 RUNDC2A, GSPT1TMEM150BNLRP11MCM8
Genes (16): ASH2L EXO1 FNDC4 HELQ KPNA3 MCM8 NLRP11 POLG PRIM1 RHBDL2 RNF44 SYCP2L TDRD3 TLK1 TMEM150B UIMC1
